Paper: PMC10238473
Source: Rummagene, which extracts columns of genes from supplementary tables. Genes are given as human symbols even where the study used another organism, and not in the table's order.

Column: 41598_2023_36187_MOESM2_ESM.xlsx-Table_S1-Table_S1_Top_500_genes_with_enriched_expression_in_the_fibrotic_niche
Caption: cell types (mesenchymal, immune etc.) and hepatocyte fraction was enriched in hepatocyte markers (Tables **S1**)  Supplementary Tables
Genes (479): RGS2 MMP7 SFXN3 NES KCNN4 KRT19 SNCG APBB1 PRRX1 NFATC1 CORO1A PLCB4 PIM2 S100B YBX3 EPHB3 JCAD ISG20 WTIP SPHK1 TMSB4X COL1A2 NFASC CYTIP SBSPON TPPP3 HLA-DRA ITGBL1 TPM2 GABRP ITPR1 HLA-DQB1 IGSF10 LAMC3 ATP1A2 GPR183 SGCA TSPAN2 JAM3 MFAP2 IRAG1 LBH PARM1 GNAZ CDC42EP3 FGF7 PKM FGFR1 KRT7 ITPKB HSPA2 AEBP1 RERGL CACNA1C ASPHD1 GSTP1 NICOL1 S100A4 VIM AREG F3 C12orf75 CCND2 SULF1 GULP1 PLAC9 FOSB MEGF6 ITGB8 JAML ACTA2 LTB EVA1B FMOD NMRK2 HSPB7 TBC1D10C PDCD1 PGF KCNN3 LHFPL6 VCAN MS4A1 SPARCL1 KLF4 RAMP2 RAB34 ALOX5AP TAX1BP3 SCGN PMEPA1 CRISPLD2 DBN1 SH3BGRL3 SLC6A19 GEM NPDC1 NEGR1 PLD4 OGN MTHFD2 FBLIM1 LGALS2 HLA-DPA1 ANTXR1 CST7 SLIT3 CLIC6 MMRN1 CLEC11A SLC2A3 PRAF2 AQP1 CD8B BMX JAM2 HTRA3 DES RUNX1T1 COMP SLAMF8 NCK2 MXRA7 RHOH ITGAX RRAD NTRK2 CLIC5 L1CAM CD24 STC1 MCAM MXRA8 PLAT ECRG4 EMCN BIRC3 FBLN1 LAPTM5 FAM107A MMP23B MMP2 CBLN1 NRXN1 SORT1 TMEM119 RERG LIF DUSP2 TFF3 VWF JAG1 CRIM1 TRPV6 COL16A1 MUC6 PTP4A3 GPSM3 SOX9 IGFBP6 LUM CPXM2 EVA1C CAV1 EBF1 ELN CD74 HOXA9 FLNC FAM78A CD79A JCHAIN LAMA2 LTBP4 FSTL3 FXYD2 TESC MAP9 CD93 TAMALIN MAPK3 ECSCR COX4I2 RCAN3 ITGA8 ST6GALNAC4 HES4 COL15A1 IFI27L2 IGFBP5 FOXS1 NOTCH3 NACAD RGS1 RNASE1 VSIR CSF2RA PLN PDLIM4 FBLN5 TNXB LMOD1 EMP1 ITGA3 DIPK2B SNCAIP SCARF2 ABI3BP NPNT LXN PLEKHO1 KIAA1755 LTBP2 CD27 SLAMF1 WIPF1 MFAP4 TNFRSF4 MFGE8 TMSB10 EMILIN1 ITM2A THBS1 CRIP1 NXPH3 PHLDB1 HSPB2 MAMDC2 CTBP2 HAS1 LDAF1 ARL4C CYBA SCN7A FLRT2 EFEMP1 CHST4 MAML2 CAVIN3 FCER1A FABP4 JPH2 TUBB6 ADAM33 RCAN2 CHRDL1 SMARCD3 BTG2 CD6 NRIP2 FLNA LDB3 GZMM APCDD1 CLIC1 ALKAL2 MYH11 HYAL2 PMP22 ZNF835 CELF2 CRIP2 EDIL3 IGFBP7 ID3 MZB1 NIBAN2 IGLL5 FBLN2 COL8A1 CERCAM LILRA4 ITGA7 GJA5 GAS1 NBL1 TPM4 ARL2 CYBRD1 DKK3 TGFB1I1 CDH11 PDE3A SUSD5 S1PR4 AIF1L DERL3 LOXL1 COX7A1 CARD11 COL14A1 NAP1L1 HLA-DRB1 SLC12A2 CH25H P2RY14 SSPN NRGN LYZ FBN1 MGP SCRN1 CLEC10A LIMD2 SMOC2 EMP3 HLA-DQA1 FRZB TBX2 NTRK3 ANGPT4 TTYH1 ANXA1 FILIP1L ACTG2 B3GNT7 NEXN CALHM2 CCL21 FIBIN SRGN GRAMD1B PLP2 INMT GPNMB LTC4S SEMA3B CSGALNACT1 HCST LGALS3 PI16 PECAM1 PDGFD PODXL PDLIM3 LRRC32 PLVAP CHD3 CSPG4 CAPG GYPC PDGFA HDGFL3 CCR6 FXYD5 THY1 PODN KLF2 WNK2 MEOX2 NCOR2 PTGDS HLA-DPB1 SLC22A17 HEYL EFEMP2 NFATC4 CDH13 SMIM22 SPON1 CXCR4 C11orf96 MYL9 CD3D COL6A2 KAZALD1 SEMA3G SYT11 ATP2A3 MEOX1 SELENOM F13A1 CFTR IL34 LMCD1 IL20RA ADRA2C ADRA2A MAP1B MRC2 CCL5 C7 HLA-DMB RAC2 ELK3 BCL2 CDKN1C CPNE5 SEMA3C TNFAIP8 HIF3A ANK3 NIBAN1 WNT7B SOX17 MAP4K1 KCTD12 FGL2 TGFB1 DPEP1 CDC42EP5 SLC5A1 DPYSL3 CD79B ADAMTS8 HLA-DMA RGS10 TAGLN CD48 SCD5 CD69 TPSB2 CLMP CCDC80 EHD2 TMEM51 IL6 SHISA3 PPP1R14A TM4SF1 S100A11 BICC1 PRELP MOXD1 DPT MYOF EPS8L1 PDGFRB SOD3 CRYAB STK17B C16orf89 CD52 EMILIN2 SCGB3A1 ISLR PKIA S100A6 METRNL CCL19 FABP5 TUBA1A CLDN10 CD34 MMP14 PREX1 ACKR1 ARHGAP22 IL7R CNN1 CXCL1 ZNF704 LSP1 ADGRA2 OLFML2A CAVIN1 CLDN5 RNF150 ADAMTS1 P2RY8 CYS1 SFRP5 HAPLN3 MSRB3 SEL1L3 PLPP2 ANXA3 MMRN2 PDLIM7 DPYSL2 EMB PLCXD3 TCF4 CKB SOX18 VILL ANK2 PAPLN CCND3

Column: 41598_2023_36187_MOESM2_ESM.xlsx-Table_S2-Table_S2_Top_500_genes_with_enriched_expression_in_the_hepatocyte_fraction
Caption: cell types (mesenchymal, immune etc.) and hepatocyte fraction was enriched in hepatocyte markers (Tables **S1**)  Supplementary Tables
Genes (496): CD302 MTHFS GCSH CYP27A1 CPS1 COX6A1 A1CF CYP4F2 PGM1 PGRMC1 ASL SLC25A25 SDHA TSKU MT-ND1 HSD11B1 CXCL2 CTH LPA RIDA ADH1A ST6GAL1 SLC25A13 INSIG1 HPX MT1M MGST1 C6 MSMO1 CHPT1 FGL1 RNF130 ALDOB AMBP SLC41A2 PHYH SLC27A2 GSTA1 SERPINF2 KNG1 CLU CRHBP SLC28A1 IDI1 PECR PEBP1 ADH1C FURIN TMT1B CFHR3 SEC14L2 SORL1 SEC16B BDH1 CYP4F12 SHMT1 PDIA5 HAO1 C8B CLRN3 HRG PRXL2A HSPE1 GATM AGMO ATF5 DHRS3 ABCG5 CYP2D6 OCIAD1 AGT SAA4 ACOT13 SLC47A1 HSD17B13 UGT2B4 HPR SERPINA7 NADK2 GLYAT PRDX4 RGN PCBD1 APOA2 ERRFI1 ANXA10 F9 MLXIPL MAOB CRYL1 F2 DMGDH GRHPR HLF PNPO HADH MT1H MT2A GLYATL1 ALDH8A1 LEAP2 PPP1R3B HSD17B11 IGFBP1 ETFA HGD BPHL TF LIPC SERPINC1 SLC35D1 PTP4A1 CYP4A11 CRYZ SNTB1 MT-ATP6 C9 IDH1 MPC1 PROC SFXN5 PPP1R1A AK3 PKLR AKR1C4 PAH HSD17B4 ARG1 SLC38A4 LECT2 ACSM2A GHR AFM APOH CMBL C1RL OTC TAT SLC31A1 HAO2 SLC6A12 TMBIM6 ABCC6 AR RAB17 MTTP MT1G C8A NAT2 TFR2 NAT8 SERPINA6 PYGL SLC10A1 ACSL1 KDM8 C1S MT-ND4 HMGCS2 PON2 MST1 MFSD2A PPARA SULT2A1 MT-ND5 PLA2G12B ACSM3 ASGR2 NR0B2 G6PC1 PLG CYP4V2 PRG4 ITIH1 C2orf72 MMUT DHTKD1 FUOM GNMT EHHADH AQP9 AMDHD1 SMIM14 PROS1 MPC2 XDH HAAO COX6C MTHFD1 C4BPB PTGR1 SMOC1 MT-CO3 SLC25A47 ZG16 OAF SERPINF1 ADK MYO1B TCEA3 SLC22A9 FGB C4BPA CIAO2A AK4 MAOA COX7B APCS ACSM2B F5 GLS2 ALDH1A1 TST GBE1 RTP3 ACAA2 GCKR ITIH4 CAT ALDH6A1 SDHD HAGH CFH RCL1 ADI1 GJB2 APOC1 LGR4 CES1 SERPINA5 CPN2 HYAL1 CYP4F11 BCHE FMO3 F13B ACOX2 ALDH2 AQP11 TTR CYP4F3 ETFDH PBLD CYP3A4 SLC22A3 PSAT1 FABP1 MT1X PLIN5 UAP1 CDO1 ADGRV1 SDHB ABCG8 VNN1 PON1 BHMT ENTPD5 MBL2 HSD17B6 MT-CYB ABHD2 FDX1 MAN1A1 NR1I3 ATP5PF FST DECR2 GLUD1 SERPINA11 TMEM176A ARL6IP1 ADH4 ABAT PLGLB1 HP SLC22A7 EVA1A ECHDC3 CYP2E1 UQCRQ QDPR SORD ELOVL6 CFB CIDEB SLC7A2 CYP2J2 RNF128 SLC17A2 NNT APOM SERPING1 ADH1B CP TMEM176B HAMP DIO1 MT-ND3 UROC1 ASS1 BNIP3 PCK2 DPYS KLF15 SERPIND1 SLC6A1 PCSK6 BKGD ITIH2 HABP2 CYP2C9 GLYCTK ALDH4A1 FASN MMAB DDT MAT1A GYS2 UGT2B10 HNF4A ECHS1 A2M CA5A CBR1 GADD45G CDH1 ACSM5 DECR1 GOT1 APOB EBP SULT1A1 FETUB SCP2 ACACB ORM1 SUCLG2 MCCC2 TOB1 AOX1 ECI2 PRDX6 SMLR1 FGA SC5D F11 FGG FAM162A MT-CO1 C2 CFI GOT2 ANGPTL3 PXMP2 THRSP CYP2A7 SELENOP ADH5 SLC2A2 SDC1 FN1 PIPOX FBP1 CERS2 CRLS1 EFNA1 BCKDHB MT1F TSPAN6 EPHX1 TMT1A CYP2A6 SDS GC LBP UGP2 EPHX2 PCK1 SLC22A10 SLC39A14 MGST2 SLC17A9 RETSAT MTARC1 FH GNE TMEM254 C3 BAAT TRPM8 SERPINA10 MT-ND2 EBPL AKR1D1 SLC46A3 TKFC MT1E AHSG SDC2 GGCX ACAT2 STEAP3 SOD1 NIPSNAP1 KLB ACOX1 ECHDC2 CYP3A5 ACMSD MT-ND4L CYP2C18 UGT2B15 ADH6 GPT HPN KLKB1 NDUFC2 ST3GAL6 APOC2 C5 CYP2C8 CYP4A22 CYP39A1 DGAT2 UGT2B7 TMEM220 CCL16 FOLH1 APMAP CYB5A APOF ASGR1 GCLC PRDX3 MRPL32 AADAC CES3 ECH1 CPT2 ALDH9A1 GPAM ORM2 MPPED1 SLC22A1 SERPINA1 GGH ACAT1 CFHR1 SCD FMO5 AIG1 CYP2B6 ANG HGFAC SLC37A4 RTN4 CPB2 ABCD3 ALDH7A1 GLDC QPRT CPN1 PANK1 ABCB4 C1R HJV PDXDC1 DBI PCCB AKR7A3 MTARC2 PON3 ACAA1 SEPHS2 PLCXD2 CEACAM1 RBP4 SRD5A2 CYP8B1 ALDH5A1 SLC16A2 UPB1 IVD RDH16 ALDH3A2 ALB HMGCL AGL TDO2 ATP5MC3 SPP2 ACADSB AZGP1 EI24 DHRS1

Column: 41598_2023_36187_MOESM2_ESM.xlsx-Table_S3-Unnamed_1
Caption: cell types (mesenchymal, immune etc.) and hepatocyte fraction was enriched in hepatocyte markers (Tables **S1**)  Supplementary Tables
Genes (104): ORM2 SGMS2 GNE SEC14L2 HBA1 SMLR1 TM2D2 ATL2 PLPP3 CHRNB1 TIGD7 SLC16A10 EPB41L5 SLC17A2 SDHC MFSD1 TMEM63B COQ10A SERPINA10 RGPD3 VKORC1 RETREG3 AIG1 RNF128 SLC43A1 MPC1 MTCH2 AGXT2 FAAH RNF138 RTN4RL2 ADRA1A ZDHHC16 INPP1 RAB33B TBX3 TMEM254 CYP4A11 CBR4 LPCAT3 SERINC5 CERS2 TSPAN9 MBTPS2 MTARC2 ABHD2 SLC25A17 SLC13A5 SEC24B REPS2 STYX EMC7 SLC16A13 CRLS1 HNF1A AGMO NDUFB2 GK EFNA1 SLC35D1 ACY3 IL17RC PIGH ARAF ADGRG6 TSR2 PEMT PHAF1 TTPA CES3 RER1 SLC43A3 YES1 MOGAT2 SLC30A6 MAPK14 FAH ZNF257 CRKL C8A SLC23A1 TECR MGST2 DERL2 CYP2J2 CLRN3 GALT HOGA1 PON1 TMEM64 STRADB FAXDC2 SPRY2 NECTIN3 ENPP1 SERPING1 SPPL3 CUTC TMBIM6 HSD17B6 SLC22A10 NPL HAO2 AQP3

Column: 41598_2023_36187_MOESM2_ESM.xlsx-Table_S7-Unnamed_1
Caption: cell types (mesenchymal, immune etc.) and hepatocyte fraction was enriched in hepatocyte markers (Tables **S1**)  Supplementary Tables
Genes (184): DZIP1L PORCN SLFN12L FMN1 RAPGEF6 MYO5A PTK7 TCAF2 DGKA CEP295 RNPC3 ALMS1 MYCBP2 ABCD2 ARHGEF6 SFPQ RUNX1T1 OGT HCLS1 NBAS BACH1 RASAL3 MAP4 SIN3B BIRC3 CLEC2D NIN STING1 FILIP1 COL6A2 ITGA9 CCDC93 KALRN PLEKHG2 PTGIS FNBP1 ANK3 OGA COL14A1 CHD3 BCLAF3 TRAK2 CLIP4 SPECC1L AAK1 SYNE2 NFASC ARHGDIG FLNA ITGAE NDE1 LATS1 THEMIS PAPLN FHOD1 IFT56 UACA OFD1 ACAP2 LYST PSTPIP1 BRD1 PLCG1 CACNA1C MICAL1 DNMT1 USP4 MDGA1 SPTAN1 RSF1 JAK3 PLCB2 ATAD2B ZNF407 ZNF438 STK10 LRRC43 CABIN1 ARHGAP31 TRIO COL4A4 SLC34A3 TRERF1 SMG6 ACTN1 TRPC4 ANKRD44 GALNT10 ZNF532 PDZRN3 TATDN2 STARD9 INPP4B ARHGEF25 MYH9 IFT80 MTHFD1L BNIP3L PARP8 SAMD9L CHI3L1 FER FMNL1 CHST15 TANC1 PPIP5K1 AKAP10 MACF1 LSP1 FAM111A ADAMTS12 ING4 ZNF333 CCBE1 KLC1 GCC2 CCDC57 FUT8 SYNPO2 WDR17 LAMA2 GABBR1 SECISBP2L ANKLE2 CEP85L VLDLR ADAMTSL2 RNF213 PRDM2 PTPRM ABCA7 SPEF2 ZBTB40 FAM13B FGD6 SACS SVEP1 ZBTB1 INTU SYTL2 PABPC4L AGTPBP1 OBSCN NAV1 NLRP1 MYH10 TRAF3IP3 IL16 ZNF101 ENTPD4 DYNC2H1 CAMSAP1 OSCP1 ZNF521 BCL11B DPYSL3 NBEAL2 ANKRD11 KCNA2 FMNL3 TSHZ3 TP53BP1 HECW1 BIN2 GLI2 FBLN2 DDX24 ZBP1 MICALL2 PRELID3A KIAA0408 CPM UTRN CRYBG3 PNKP FCRL2 AREL1 EVL DOCK10 PROB1 SPATA6 CORO7-PAM16 ARHGEF1 CABYR

Column: 41598_2023_36187_MOESM2_ESM.xlsx-Table_S12-Table_S12_89_genes_from_Table_S7_that_were_annotated_with_at_least_1_GO_or_Reactome_term_related_to_cytoskeleton_biology
Caption: cell types (mesenchymal, immune etc.) and hepatocyte fraction was enriched in hepatocyte markers (Tables **S1**)  Supplementary Tables
Genes (89): KLC1 JAK3 ALMS1 MICAL1 INTU PTPRM NDE1 CLIP4 MYH9 CACNA1C MYH10 ING4 OFD1 UACA GABBR1 LSP1 ARHGEF6 FER HCLS1 ARHGDIG DZIP1L SPEF2 ARHGAP31 FLNA AGTPBP1 AAK1 GCC2 SYNE2 PTK7 DYNC2H1 TRIO NIN UTRN SYNPO2 FMNL1 GLI2 EVL COL14A1 NAV1 ARHGEF1 MYO5A CABYR CEP85L IFT56 PLEKHG2 LYST FILIP1 ABCA7 KCNA2 FGD6 ANK3 IFT80 MICALL2 PSTPIP1 SFPQ ACTN1 STK10 STARD9 TRAK2 OBSCN ARHGEF25 DPYSL3 MYCBP2 FNBP1 ADAMTS12 RAPGEF6 FMNL3 ANKLE2 SPECC1L FAM13B ZBTB1 FHOD1 ACAP2 FMN1 CCDC57 LATS1 DOCK10 MAP4 PLCG1 CAMSAP1 KALRN BIN2 SYTL2 MACF1 SPTAN1 ZBP1 CHD3 PRAG1 RASAL3
